Paper: PMC9301876 (part 3 of 5)
Source: Rummagene, which extracts columns of genes from supplementary tables. Genes are given as human symbols even where the study used another organism, and not in the table's order.

Column: mmc2.xlsx-ccRCC_cluster-Dataset_S1_Markers_of_non-immune_cell_clusters_from_12_samples_Related_to_Figure_1
Genes (893): H2AC6, SCIN, SUCLG1, LTAP1, S100A1, CALD1, ASPH, SERBP1, DPCD, CHMP4A, RSL24D1, MOB1B, CFI, HMOX1, NUPR1, PLEKHA1, ADIRF, CPVL, CDH6, CREG1, EPCAM, OCIAD2, DNAH11, FAM20C, C1R, RPL10, TPR, SPARC, SLC5A3, CD151, IVNS1ABP, PA2G4, TMEM54, EEF1G, MPC2, TAPBP, ESD, NDFIP1, WSB1, SLC20A1, CNDP2, SLC16A7, RPS13, HLA-DPB1, PLCG2, CIB1, RPS27L, GABARAP, SLC18A2, RPL23A, LAMB1, PLEKHJ1, NDUFA10, MXRA7, CEBPD, CTSZ, MT-CO3, CAT, DARS1, MT-ATP6, HLA-DQB1, PDLIM1, SERPINA1, CD68, ECI1, RPL26, ARL4C, TEX264, CXCL14, HLA-DRB5, RPL32, JUN, IGFBP7, MYO6, PFDN5, CES2, DPP7, SOD2, FUNDC2, RPL36A, AMACR, TUBA1B, TMEM213, NOL3, NEDD4L, TNIP1, ARID4B, SAP18, CYFIP2, MZT2A, DUSP23, CD70, N4BP2L2, HINT1, LMNA, TAF1D, ATP5F1D, LAMP2, SERPINB1, NINJ1, PERP, ARL6IP4, PTMA, NDUFS1, CLTC, CBR1, WIPI2, HNMT, RPL35, CFAP68, ANGPTL4, CD63, LGALS3, MT-ND3, MYL12B, UQCRQ, RAD23A, FXYD5, HLA-C, CRYAB, ASH1L, TCEA1, TCN2, IGFBP5, MGST2, COX7A2, SAP30, RPS9, RPLP2, HLA-E, SNX3, TMEM258, RPL35A, EIF3E, C12orf57, MT-ND1, CCN1, ANXA4, CDCA2, MED10, ATP5MC2, NNMT, C19orf33, IKBIP, BACE2, ALDH1A1, CP, HSP90AA1, DNAJB9, FBXL5, C5orf15, CCND1, IFI30, CTSF, ACLY, GSTA1, TNFRSF14, CPXM2, IFI16, PLIN2, SRSF5, PRKAR1A, COX7B, P4HA1, CA2, CCNI, FBXO17, RIT1, CD74, ZEB2, KLF10, APOE, IFITM3, SERPING1, AK3, PPIC, TMCO1, MAF, MAP3K13, MYH9, EZR, NDUFB9, ANXA2, FAM13A, DEFB1, RBPMS, BICC1, NIFK, EIF3H, MT1X, RPS24, PMP22, MYL6B, CD24, EMP3, CPE, FOLR1, SLC39A4, RPL13, ATP6V0D2, SLC39A1, TUSC1, ACO2, ENPP3, SPON2, EPS8L2, CIRBP, COX5A, PDZK1, NPC2, MT-CYB, CYB5A, SDC4, C11orf96, NACA, ANXA1, RPS27A, GOLGB1, PMM1, CYCS, TSC22D1, PRCP, INSIG2, CDK18, MSI2, SUMO3, MRPS21, CYBA, DDT, LAPTM4A, ANG, SEC61G, HEBP2, C12orf75, SLC25A3, TSTD1, TPI1, CWC15, NDRG1, PDZK1IP1, ANXA5, TINAGL1, EEF1D, MDK, MT-CO1, EGLN3, ANP32E, ESRRA, MT-CO2, RPA3, CITED2, CTSB, RRAGD, GAS6, NENF, TPT1, IRX3, TIMP3, TRADD, NCKAP1, PSMA7, EDF1, PPARGC1A, ATP5F1A, CLTRN, PMEPA1, COX6A1, ELF3, UQCR11, TMSB10, RPS18, MAN2A1, EIF5, EFNA1, TOMM20, RPL9, RBM47, DNPH1, RPS14, PLSCR1, ACP5, FLOT1, LY6E, FKBP1A, OSBPL8, NDUFB1, SULT1C2, QTRT1, FNIP2, S100A6, RAB34, PGRMC1, BCKDK, ACBD3, MRPL41, HILPDA, UQCRC2, LDHA, RPS27, ATP6V0B, GLRX, RPL7A, SLC37A4, CDK2AP2, TMEM255A, COX5B, GLRX5, SNRPE, RPL31, MBD4, CALM1, RPL29, GAMT, NCOA7, SERINC1, RARRES2, RBP5, BST2, TGFBI, RNF181, GAPDH, FTH1, COL6A1, RPS3, TPM1, BTG1, SERP1, RPL41, UBL3, RPL37A, H4C3, ATP6V0C, EIF3D, RASSF4, VCAN, YWHAQ, DHRS7, DDIT4, HLA-DMA, SCPEP1, RPL4, MRPS6, TSPAN5, UGCG, RPL14, BTF3, ATP5MC3, BHMT, IFI27, APEX1, ADSS1, COPRS, SPINT2, ST3GAL4, NUCLEOLIN, CLIC1, NIPSNAP2, SYTL2, NMB, DAD1, MGP, DDX5, RPS25, MXI1, WNK1, GADD45A, DUSP6, GDF15, RPS28, LRP2, SYF2, RPL6, IL32, CFAP36, PVALB, RPS7, ACAT1, IFT57, CNBP, BICDL2, SARAF, PCBP1, EIF1B, CRIM1, EIF1, ATP5MC1, AEBP1, YBX3, MIF, BAG1, PRDX4, CD59, CTSL, TCEA3, ISCU, FNBP1L, COXFA4, HMGN2, HSD3B7, RAB11A, FAM3C, IFNGR2, CPEB4, NAMPT, RPL13A, FAU, ADGRF5, XBP1, SLC3A1, RPS19, TRMT112, CTSA, NKTR, POLR2H, YWHAB, KDM5B, PGAM1, ATP6V1D, BSG, MRPS5, ATP5PF, PHLDA1, RPL34, GADD45B, RPL22, SERPINE2, VPS13C, MRPL55, CERS2, PRELID1, RPL21, BNIP3L, TOMM7, SAT1, TLE5, RNF213, APP, TUBA1A, RRAGA, PLOD2, SPARCL1, SMPDL3A, ENPEP, PMF1, KTN1, CDH2, HLA-DQA1, ATP5MJ, OSBPL1A, YPEL3, TBC1D1, CLU, GSTM3, S100A11, HDGF, MT-ND2, UBA5, ARID5B, SPPL2A, ZNF395, MT-ND4, NDUFA6, RPS3A, CARHSP1, RPS15A, RPS4X, LDHB, ATP6AP1, TNRC6B, MYDGF, CASP4, EPAS1, BEX2, ARHGAP5, CCDC59, AGTRAP, IMMT, ARMCX3, TMEM37, RNF187, MT2A, CYB5R3, RHOB, FAM89B, KRT18, MT-ND5, PSMB8, ATP6V0A4, RCN2, RPL39, REG1A, PSMB9, LGMN, PTGR1, SOCS3, HECTD1, RPS26, DEK, NOP53, JUNB, METTL26, SLC38A1, RPS20, UQCRC1, PHYH, ATP5MG, IGFBP3, DAB2, TMEM176A, SPTBN1, ITGA6, MGAT4B, NSA2, TSPAN12, C19orf53, FAM120A, EIF4A1, PSAP, EFEMP2, NFE2L1, KHK, MRPL57, TM9SF3, TXNIP, ATP13A3, DST, PPP1R15A, LAMP1, NT5C, TNFSF10, LAMTOR1, ITPR1, RPLP0, CDKN1A, EPRS1, ACAD11, EIF2A, COBLL1, RACK1, RNASE4, RPL17, USH1C, RPS5, NPM1, CYSTM1, UFC1, RPL12, DYNC2I1, SLC15A4, MZT2B, LIMS1, EIF4EBP1, ADGRG1, GABARAPL1, PLPP3, S100A16, TMEM205, TM4SF1, TNFRSF12A, SLC25A37, KLK1, RPL38, POLR2I, ACBD6, SLC22A2, TMCC1, PNN, ASAH1, YWHAE, NDUFB4, SLC2A1, RPL18, RNF5, RNMT, BNIP3, TMEM176B, COX7A1, KCTD3, RPL28, ARHGAP18, HNRNPA1, TMA7, OS9, DSG2, TRIM2, AQP3, WTAP, HSP90AB1, AKAP12, ATP5F1C, TSPAN4, PKM, SELENOM, RPL37, EEF1B2, HLA-DRA, RPS19BP1, PPP1R14B, MRPL34, IGF2R, CAPN2, INSR, PPFIBP1, PLP2, FOXP1, GOLGA4, HMGN1, RPL24, RPL7, TIMP1, NAT8, SPATS2L, P4HB, H2AZ1, RTN4, UBC, NR3C1, LEPROTL1, SLC3A2, SLC16A3, PSME1, COA4, IRF2BP2, MRPL23, PTBP3, CTDSPL, ATP6V0E1, TBCA, RPL5, ACAA2, EDN1, DYNLT3, RPS15, GLS, CHPT1, TMED9, RNF149, CDKN1C, DEGS1, GALNT14, CHCHD10, DUSP1, CEBPB, RHOA, GPNMB, NFIA, MANF, H1-2, PCNX4, RPS2, CA12, MUC1, CD9, PABPC1, SSPN, CKB, ARLN, MTFP1, RPL19, ARRDC3, ITPR2, TMEM9B, TGM2, AHCYL1, PGK1, TYMP, MICOS10, NTPCR, EIF3G, DDX18, PPT1, RPS16, BHLHE41, GAL3ST1, IK, IMP3, BEX4, GDI2, PLEKHB2, STC1, FUOM, S100A13, ACSL1, SELENOH, CAST, TFCP2L1, PHLDA3, NME3, COXFA4L2, RPL10A, SLC25A5, TMEM91, CA9, ATP5F1E, CIMAP1B, HNRNPD, RBM8A, TBL1XR1, C3, RPS23, APOC1, COX6C, NUDC, SLC44A1, ADM, ENO1, RPS21, CRTAP, VEGFA, HPN, PTGER3, CSNK2B, HSD17B11, NDUFB3, CD81, RSRP1, CFB, NDUFS8, RPS12, MDH1, ANKRD37, RPS11, FKBP10, NDUFB2, MED13L, CTHRC1, ZFP36, HAX1, UHMK1, JUND, ATP6V1A, C11orf58, IGBP1, PUM3, IDH2, THSD7A, RPL36, VKORC1, MXRA8, QPCT, MAN1A1, POLR2E, RPS6, RPS29, RPF2, EEF1A1, METRNL, NIT2, HPCAL1, PHPT1, PROS1, GSTP1, GNG11, PNRC1, AAK1, EGR1, SLC28A1, RSL1D1, HLA-DPA1, H3-3A, ATP5PB, RPL36AL, CDH16, SRSF7, MGLL, VCAM1, ATP5F1B, COX4I1, BIRC3, HCFC1R1, GUK1, H3-3B, ITGB1, SRRM2, PRRC2C, VMP1, C1S, NDUFS6, CD40, HNRNPDL, CRIP1, OSTC, ST13, ECH1, RPL3, UBA52, PFKP, RPLP1, PAPOLA, VIM, PLEKHA5, RNASET2, RPS10, AQP6, ARID1B, NOL7, RPS8, HTRA1, RPL18A, SYNE2, HSD11B2, SLC25A39, NNT, DEPP1, HIPK2, JTB, CFAP97, ATRAID, UQCR10, NUCB2, RCN1, FCGRT, FABP3, EIF4EBP2, HSBP1L1, ANP32B, HNRNPU, NAP1L1, FOS, NPTN, EIF4B, CFH, TACC1, SSR2, UQCRFS1, ATP6AP2, TECR, S100A10, TRIP6, NDUFC1, IER3, CFDP1, FLNA, MPC1, FABP7, PSMD4, GSN, KRT8, LGALS1, UFSP2, CNPY2, MAL, GOT1, BHMT2, FOSB, COX8A, IGFBP4, PCCA, CPD, PDHA1, RBIS, SHMT2, EPS8, RPL8, EIF4EBP3, CAVIN3, TMEM9, BAX, IER2, TMEM101, C2, KIF2A, MGST1, BBX, SLC25A4, LMAN1, CTSD, ATF4, CAPG, RRAD, HACD3, RPL11, TBC1D14, KIAA1191, HLA-DRB1, TAGLN2, GRN, CLNK, ATP1A1, RPL30, GBP2, KIF21A, GHITM, HYI, GSTA2, OGDHL, TFPI, WDR1, MT-ND4L, COMMD6, TMSB4X, NFKBIA, GCC2

Column: mmc4.xlsx-Glomerulus_Vascular_cluster-Dataset_S3_Markers_of_non-immune_cell_clusters_from_normal_cell_atlas_Related_to_Figure_4
Caption: mechanism similar to that of benign collecting duct cells (Figures 4B and S3A–S3D and **Dataset S3**)  Dataset S3. Markers of nonimmune cell clusters from normal cell atlas, related to Figure 4
Genes (833): ANXA1, CAST, CDH5, CYCS, NDUFB1, LMO2, HIGD2A, IDH2, SRSF11, ECSCR, KTN1, TM4SF1, RBM3, DDIT4, EIF3H, PHB1, CDC50A, TMEM14B, C1QBP, SAP18, NDUFAB1, TEK, CISD1, WFDC2, CNBP, SRRM1, FXYD2, HIPK2, CYYR1, HSPA1A, SRSF7, SEC14L1, RPL6, TMEM141, RHOC, PRRC2C, PARP14, PPCS, MT-ND4, CALM1, CALCRL, ACAP2, RRAS, ACSM2A, SKP1, CDC42, HINT1, MT-ATP8, PRDX2, ROCK2, ITM2A, MDH1, TINAGL1, TALDO1, CRYZ, ITGA6, PPFIBP1, IGFBP5, CALCOCO2, FERMT2, PKM, TLE5, NOSTRIN, MORF4L1, KMT2A, S100A10, DNAJA1, ASAP1, GSTK1, RPL13A, VDAC1, CD74, GSTA2, ATP5PF, SERINC1, FARP1, RPS16, HLA-A, PALMD, PRCP, PGRMC1, GABARAP, NDUFB11, LRPAP1, SAT2, TMEM47, TXN, SLC25A3, SRSF3, RAB13, ATP5F1C, MRPL34, GATM, RHOA, KDR, ZEB1, OCIAD2, NDRG1, IK, JAK1, BOD1L1, CFLAR, GTF2H5, PECAM1, MBNL1, TIMP3, SYNE1, TMED4, ELOB, ACADVL, PCM1, CAVIN2, KLF2, JUND, ARPC1B, KLF3, ACAA2, RGCC, TPR, GHITM, CYBA, CTNNAL1, GNAI2, PDHA1, GIMAP7, APRT, HP1BP3, TSC22D1, ANKRD11, CLIC1, EEF1A1, ENO1, ID3, DDX3X, CTNNB1, GLYAT, EIF3K, TPI1, MMRN2, ENG, PHF3, RRBP1, NDUFV2, EMP3, MLF2, EMCN, SMS, SLC3A1, TUBA1B, ATP5PD, NQO2, SPCS1, FKBP1A, MT-CO1, SERF2, S1PR1, PHPT1, CD151, CD164, SH3BP5, RBM25, MMP24OS, EEF1B2, PAK2, NDUFB8, DPYSL2, ATRX, PPDPF, MYO1C, KIF5B, PBX1, CALD1, ETS1, ACAA1, ELK3, NDUFB10, FCGRT, ARF1, SEPTIN7, TPM3, COX14, SLIRP, ATP5MC1, CAVIN3, RPL31, RIDA, GLUL, GSTP1, WASF2, PDIA3, SFPQ, PRKAR1A, HLA-DRA, KRT8, NDUFA11, CCL14, PALM2AKAP2, TPT1, VWA1, SDHB, COX6A1, TMSB4X, GNAQ, BKGD, TOMM6, PCK1, HNRNPD, STOM, TMEM35B, DHRS3, CNDP2, NOP53, ALKBH7, TGFBR2, IL6ST, SLCO2A1, ACTN4, LIMS2, PHYH, CDC37, HNRNPA3, PCBD1, SPARCL1, CAPNS1, SRGN, VAMP8, MAP4K4, EMP1, NDUFA10, LRRFIP1, MARCKSL1, IGFBP7, TMEM109, FUS, MRPL41, SPCS3, ALDH2, PMP22, RAPGEF5, HYAL2, COX5B, GLRX, HINT2, COA3, SOD2, EZR, ESAM, MT1E, ADGRL4, PRDX1, ALDH6A1, GPX4, C18orf32, CD81, HNRNPU, AURKAIP1, ACY1, SDCBP, SLC25A6, HEBP2, LIFR, VAMP5, YWHAB, ATP1A1, WWTR1, BHMT, HLA-DMA, DDX24, IQGAP1, CCPG1, IGFBP4, BBOX1, GBP4, MEIS2, NUCB2, SH3GLB1, GPX3, TMT1A, PTMA, TAGLN2, NDUFA5, CHCHD2, SPTAN1, TMSB10, HNRNPR, EIF5B, TPM4, HEG1, DHRS4L2, ECI1, GCSH, BEX4, MPHOSPH8, MGST1, JUNB, MT1F, HNRNPH1, MT2A, HLA-DRB1, RPLP0, FLT1, NAP1L1, PJA2, NDUFB9, AKR7A2, PDZK1, GTF3C6, C11orf58, RABAC1, COL4A2, H1-10, UQCRFS1, UQCRQ, VDAC2, LMNA, CLIC4, ATP5IF1, TM9SF3, MSN, COX5A, PDZK1IP1, SKIL, MGP, CMBL, ATP5PB, ARL6IP5, DYNC1H1, PTH1R, BTG1, MYL12B, PIK3R3, GRN, OST4, TMBIM6, NDUFB4, MT-ND3, ANKRD12, ATP1B1, PRP4K, PTTG1IP, KLF9, ATP6V0C, KRT18, CXXC5, CKB, MZT2B, UQCRH, SET, PHACTR2, NDUFA3, NDUFS7, NPM1, CLDN5, BST2, NDUFA13, SNRK, EMP2, NDUFA7, MIF, LDB2, HLA-B, SUMO2, KCNJ16, ARHGDIB, ATP5MC2, AHNAK, CCDC50, IFITM2, S100A6, NDUFS8, NUCLEOLIN, LY6E, SLFN5, ALDH9A1, C19orf53, DNAJC19, ACAT1, LEPROT, DDX17, DUSP1, GIMAP4, MSRB2, TPM1, ICAM2, FTH1, CRYL1, BEX3, RPL7, NFIB, MSRA, TJP1, ADGRF5, GARRE1, EFNB2, CYB5A, NDUFB5, SCP2, CAV1, EEF2, TIMP1, MT-ND2, DDX46, NDUFB7, KANK3, CTSD, NAT8, QPRT, HSPA9, LIMA1, ANXA4, DNPH1, ST13, VPS13C, MT-ND1, CD46, MICOS10, MACF1, DEFB1, GCC2, CFDP1, GLS, CLTRN, SAT1, BMPR2, S100A16, BNIP3, SDHD, TCIM, PCSK1N, MOCS2, CD9, RPS27L, APOE, SERPINB6, MICOS13, CRYAB, SLK, MT-ND4L, BDH2, PCMTD1, RSRP1, HSPD1, PEBP1, PGK1, PNISR, FBP1, PTPRG, METTL9, YWHAH, PLSCR1, FAM107B, HLA-DRB5, HMGN1, GLRX5, H4C3, EFHD1, FDX1, SNRPN, COX7B, RNASE1, FN1, SCAF11, UACA, JCAD, NSA2, UTRN, UXT, ATP5MF, TNFSF10, IFI16, CEBPD, SEC62, HLA-DPB1, LIMCH1, SLC25A4, NDUFA2, SMIM24, TIMP2, CRIM1, ADH5, ECH1, MRPL20, NDUFB6, GAPDH, DDX18, MAP4, GSTM3, TSPAN4, MT-ATP6, SF3B1, CD24, TUBB, PLS3, SWAP70, EPCAM, NDUFC1, TSPAN7, COX20, AIG1, KGD4, NDUFS3, DDT, RAMP2, AKR1A1, MRPS24, CXCL14, RPS17, TMEM176B, GIMAP1, CTSH, SLC25A5, UBL5, BLOC1S1, SEPHS2, ID2, PRDX3, PARK7, FAM167B, ARPC2, SEC61B, NPDC1, MYL12A, COX6B1, RSF1, RAC1, COX7C, ARHGAP24, ATP5MK, PURA, MGST3, TXNIP, FABP1, HSPB1, SPTBN1, CCND1, DNASE1L3, HLA-F, CYS1, PEPD, ATP5MJ, NFIA, XAF1, COX7A2L, TSTD1, SH3YL1, ATP5MC3, COBLL1, CAMK2N1, TAMALIN, COX7A2, RPL21, MPC2, HLA-DQB1, SOD1, CHD9, TMEM256, FXYD6, MT-CO3, ID1, EIF4G2, GSTA1, ARPC5, ALDOB, EEF1G, DSTN, CBR1, SUCLG1, MRPL51, PLPP1, COPS9, DLC1, PTMS, UGT2B7, RNF181, LUC7L3, BHMT2, CRIP2, PLVAP, TUBB4B, CA2, ETFB, HSPG2, HES1, SON, MIOX, PLAT, CYSTM1, ATP5ME, COX4I1, THBD, C12orf57, LRRC32, GNB1, ATP5F1D, PIK3C2A, BLVRB, SF3B5, EHD4, B2M, MPC1, CSNK1A1, MTDH, HMGN3, ZFP36, PTPRB, ANXA5, DECR1, ECE1, SEPTIN2, LGALS1, ZFP36L2, CST3, ACTB, TACC1, NCOA7, AKAP12, NHERF2, NDUFB2, HLA-DPA1, SRRM2, IMPA2, RBM39, EID1, TBCA, ETS2, SYNE2, DAB2, PSMB9, H3-3B, ROCK1, GRHPR, ACADM, S100A4, NDUFS4, TMOD3, NFE2L2, CYC1, DDX5, PSME1, ARGLU1, TMEM176A, MRPL57, ESD, JUN, GMFG, YBX3, TCF4, DYNC1LI2, CFL1, SERINC3, CHCHD10, RBP5, EGFL7, PRDX5, ATP5MG, MEF2C, UBB, ATP5PO, WSB1, SPINT2, TGM2, IFI27, CD93, TXNDC17, NDUFB3, HNRNPDL, SELENOM, RAP1B, KMT2E, HLA-DQA1, NOTCH4, CIB1, MT1H, RBMS1, SRP14, EPAS1, PRDX6, ZBTB20, MEF2A, ATP5F1A, NDUFS6, COX8A, MLEC, ANXA2, ERP29, PSMB8, ASS1, TSPO, LPP, EVA1B, MDH2, COX7A1, NRP1, HMGB1, PTGR1, TIMM13, QKI, BPTF, VIM, TMEM50A, NPC2, GNG11, HLA-C, ROBO4, DCXR, ATP5F1B, ALDH1A1, MT1G, PNN, FTL, PSIP1, RAMP3, ITGB1, COXFA4, TMTC1, GUK1, RNASEK, OAZ1, SELENOP, SH3BGRL3, QDPR, EIF3A, APP, RPL23, ATP6V0E1, MT1X, TOMM5, NKTR, RPL41, ARID4B, HSPE1, UQCR10, PODXL, PIM3, SP100, GSN, SOX18, CNN3, TUFM, SMIM19, SRSF5, RHOB, PRR13, TMEM204, LDHB, COX6C, HNRNPA2B1, IER2, NDUFA1, CCDC85B, UQCRC2, BAG1, MT-CO2, ECI2, ECHS1, SUCLG2, UQCR11, NDUFS5, NDUFV1, A2M, HADHB, RAB11A, PNRC1, ACTR2, YES1, RPL10A, SELENOW, ATP5F1E, TLN1, CHURC1, CAVIN1, SGK1, CA12, SPP1, IFITM3, RPS4X, TMEM88, KRTCAP2, ISCU, LSM3, MARCKS, COL4A1, RDX, HLA-E, RTN4, FAM162A, ATP6V1F, GYPC, JMJD1C, MT-CYB, SPARC, MYL6, MT-ND5, ADI1, PLPP3, CTSB, MAL, TRAM1, ATP6V0B, PBLD, ASAH1, N4BP2L2, UQCRB, SMDT1, CAT, ATP6V1D, CLEC14A, CD59, MRPS6, PPIG, MGST2, NDUFA6, SPAG9, LAMTOR5, CUTA, ATOX1, REXO2, SDHC, MYH9, AP1S2, ANP32B, TM4SF18, RBP7, CD34, GAS6, LUZP1, CDH16, SHMT1, HERPUD1, ARHGAP29, DBI, NFKBIA, CEACAM1

Column: mmc4.xlsx-Proximal_convoluted_cluster-Dataset_S3_Markers_of_non-immune_cell_clusters_from_normal_cell_atlas_Related_to_Figure_4
Caption: mechanism similar to that of benign collecting duct cells (Figures 4B and S3A–S3D and **Dataset S3**)  Dataset S3. Markers of nonimmune cell clusters from normal cell atlas, related to Figure 4
Genes (533): PSAT1, ALDH6A1, N4BP2L2, DBI, QPRT, MAOA, TSPO, UXT, CXCL14, GSTP1, DDX5, MSRB2, NUPR1, ANXA2, JAK1, AP1M2, GSTK1, TMEM176A, SNX5, UQCR10, ATP1B1, GSTA1, AURKAIP1, GSTA2, HSPA1A, GNG11, ANK2, GPX4, CTSD, NDUFS8, CAMTA1, IGFBP5, BLVRB, NDUFB1, HIPK2, GPX3, IFITM3, NENF, BLOC1S1, ACAA2, THY1, CYBA, CISD3, HSD17B10, FKBP1A, ATP5ME, TRAPPC5, VPS29, EEF1A1, ROMO1, ETFA, JUN, GNPDA1, RHOB, ACTG1, MTCH2, ISCU, ALB, GCHFR, EEF1B2, H3-3B, RRBP1, ANPEP, AKR7A2, TMSB4X, MSRA, SLC7A8, EHHADH, TMBIM6, HLA-B, PRAP1, RPS15, NDUFA1, SRRM2, RIDA, ANAPC11, HLA-E, HIGD2A, TIMP3, KIF5B, TSC22D1, FDX1, MAL, SLC25A3, SLC22A6, TUBA1B, LGALS3, SLC6A13, TXNDC17, PNN, C12orf75, DHRS4L2, RPL19, CD151, SERF2, SH3YL1, PRELID1, ARHGAP29, ATP6V1G1, CIRBP, SEPTIN7, HNRNPH1, CD81, PCK1, PCK2, ARGLU1, HNRNPA2B1, ATP5IF1, OAZ1, RHOA, PBLD, UQCRQ, CD59, DCXR, CD46, B2M, MT1H, COX7C, AHNAK, NOP10, PPIG, ECHDC1, NDUFB11, ID3, VIM, CYS1, DNAJC15, KCNJ15, ITM2B, NOX4, SRI, KGD4, ITGB1, TAGLN2, RALBP1, NDUFA3, PCM1, SYNE2, PLEKHA5, SAP18, VAMP2, SLC16A4, ISOC2, MT1E, BTG1, ST13, WSB1, CKB, PDZK1, CRYAB, FUS, PLAAT3, MTHFS, COX4I1, FCGRT, SOD1, ATP5MC3, TTC3, TLN1, ADD3, COX7B, PCBD1, RPS20, GSN, CMBL, SLC22A2, PRDX3, FBXL5, MZT2B, ETFB, NDUFB3, TALDO1, GK, PSMB7, TPR, CD164, DUSP1, GCC2, LIME1, GLS, MDH1, SDHB, CD24, ANP32B, C18orf32, HMGB1, POLR2I, ALDH3A2, PHPT1, CAST, IMPA2, ENY2, ATP5MC2, HSPD1, RPS27L, LAMP2, SUCLG2, GLRX, IGFBP7, LDHA, RPS7, DEFB1, AKR7A3, FUOM, SAT2, SLC27A2, MT1F, JUNB, SMIM19, GHITM, ARL6IP4, CALML4, DDAH1, UTRN, GLUD1, SEC61B, NCOA7, GSTM3, RAB11FIP3, ELOB, ZFP36L2, TST, PLG, PLIN2, AQP1, MPC2, AKR1C3, SLC22A8, KHK, SMIM26, MRPL34, FTCD, SRSF5, PRRC2C, MIOX, ACMSD, LGALS2, SLC3A1, CNDP2, STAU1, ACSM2B, BDH2, RPL13, TLE5, HNRNPA3, AIFM1, NAT8, MIF, DDX24, FAM151A, MYL12A, LACTB2, AIF1L, MME, SUCLG1, TMEM176B, CRYL1, CRYZ, EIF5, AGMAT, TM7SF3, MPHOSPH8, ANKRD12, TPMT, TMEM256, SNRPG, CCNG1, LRP2, APRT, AZGP1, PRODH2, SLC25A5, SMS, MRPS33, CIAO2B, PDZK1IP1, ADH5, AMN, ATP6V1E1, SERINC1, UGT2B7, SPATS2L, SLC4A4, GPD1, DPP4, OCIAD2, BNIP3L, ATOX1, SLC13A1, GNAS, SSR4, AK4, TPI1, LEPROT, MTIF3, PTTG1IP, APP, PNRC1, COPS9, LAMTOR2, SAT1, SLC13A3, EIF5B, SLC16A9, ATP6AP2, REXO2, NDUFV2, NIT2, RPL13A, ASS1, BHMT, MT1X, LMNA, CNBP, DPEP1, BRI3, RBP5, ATRX, RPLP0, ENPEP, APOE, S100A11, RPL31, RGN, ACADM, ESD, HADH, DDT, PTGR1, FXYD2, S100A6, NR2F2, HIBCH, S100A10, CAT, MACF1, PARK7, NDUFB2, PCBP2, LUC7L3, YWHAH, MRPS6, PKM, CD74, ACTB, TBCA, NDUFAB1, NDUFA2, CCPG1, SERPINA1, RNF181, GATM, PEBP1, DNPH1, MRPL41, LYPLAL1, PNISR, HLA-C, ATP5MK, DDX17, KTN1, CISD1, NFE2L2, BBOX1, AKAP9, PTH1R, ACOT13, AKR1A1, NHERF1, DDC, ACAA1, CUBN, TMT1A, NDUFA13, RARRES2, PPP1R16A, PCSK1N, FABP1, HNRNPU, ALDH7A1, DECR1, QDPR, LGMN, ALDH2, GOLGB1, SLC3A2, IL6ST, ACSM2A, SHMT1, TMED4, HLA-DRB1, CD9, BHMT2, CLTRN, RPS16, FBP1, NDUFS5, MAF, FMO1, PAH, PTMA, MT1G, CALM3, NPC2, VAMP8, SEPHS2, MT-CYB, ATP6V0B, LAMTOR5, CIB1, RBM39, ADIRF, YBX3, COX14, HSPE1, RBM25, TSPAN1, METTL9, COTL1, ALDOB, MGST1, CFDP1, ATP5MF, AGXT2, RPL23, ADI1, ATP5F1E, SELENOW, GALNT11, CEBPD, GCSH, SLC25A4, TXNIP, UQCR11, IFITM2, PPA1, UACA, CTSB, SYNE1, CYB5A, NDUFAF8, LDHB, HSPA8, SCP2, HAGH, EIF6, TOMM5, CALM2, PHB1, LRRFIP1, BPHL, GADD45B, GIPC2, EPCAM, BKGD, POLR2L, ATP5PF, CALM1, DAB2, IER2, PGRMC1, NQO2, SLC5A12, GRHPR, CA2, ZNHIT1, SCAF11, C19orf53, ACAT1, RPS17, SELENOM, SON, BNIP3, ECH1, FAHD1, IL32, NDUFC1, ATP5F1C, COBLL1, ECI2, PRDX1, ATP1A1, SELENOP, MRPL57, AIG1, WFDC2, HLA-A, C12orf57, NSA2, TPT1, FOS, GLYATL1, HINT1, FTL, RNF152, SMIM24, DPYS, SPTBN1, HLA-DRA, ACO1, GLYAT, ID1, APOM, NPR3, SLIRP, ACY1, CFLAR, FTH1, TXN, TMSB10, COA4, MT2A, PEPD, HSP90B1, SLC7A7, CRIP2, GGH, HNMT, ATP5MJ, ATP5F1A, GAPDH, UBB, DYNLT1, HPD, CTSH, LSM3, COX8A, FAM177A1, JUND, MPC1, SFPQ, ECHS1, ANXA11

Column: mmc4.xlsx-Proximal_straight_cluster-Dataset_S3_Markers_of_non-immune_cell_clusters_from_normal_cell_atlas_Related_to_Figure_4
Caption: mechanism similar to that of benign collecting duct cells (Figures 4B and S3A–S3D and **Dataset S3**)  Dataset S3. Markers of nonimmune cell clusters from normal cell atlas, related to Figure 4
Genes (577): EIF1, NDUFA12, FAM107B, GSTA1, GRN, SEPTIN2, PLPP3, RPL28, AHNAK, PCK1, EIF3A, GPX4, MT-ND5, TLE5, ACSM2A, APOM, CAPN2, MT-CYB, SPTBN1, RPS27A, HNRNPD, ITGB1, ANAPC16, GADD45B, PCMTD1, CCPG1, TIMP3, TMEM256, ID1, PTGES3, SUMO2, ARL6IP1, MRPS6, ERP29, ZFP36L2, OCIAD1, HNRNPA2B1, RAB11A, PHF3, HNRNPDL, RPS2, PRKDC, TXNIP, GCC2, ANP32B, COX5A, SELENOF, RSF1, CAST, GNG11, CNN3, MT1G, SSR4, ECHS1, UQCR11, PTMS, NR2F2, UACA, HNRNPR, COA3, CTNNA1, IVNS1ABP, RPL37A, PCSK1N, BHLHE40, PCYOX1, VPS13C, DDX46, THRAP3, DYNLL1, CSNK1A1, CTSL, CRIM1, LDHA, SDHC, H3-3B, SOX4, ADIRF, RNASEK, TMBIM4, ATP1B1, HMGB1, PDZK1IP1, MRPL33, PTP4A2, RPS8, VKORC1, CYSTM1, HNRNPU, CD63, MSRA, SEC14L1, TCEAL9, GTF2A2, ETFB, ANXA5, MAP4, RTN3, UQCRB, RBM25, RBX1, C18orf32, RPL11, MT-ND1, HCFC1R1, U2SURP, PNN, RPS14, ACAT1, BTF3, TPM1, TPR, NCOR1, IK, YBX3, MPHOSPH8, YBX1, DEFB1, MT-ND6, ARGLU1, ARF1, TXN, PFDN5, SLC3A1, COX6C, BCAP31, ERH, TRAM1, CLTRN, GSTA2, MGST1, WDR83OS, CCND1, CA12, PSAP, COXFA4, TMCO1, S100A6, RPS4X, ECH1, SERPINB6, RPL7A, MT-CO1, CHURC1, MRFAP1, RBM3, SF3B1, ACAA1, CRIP2, BBLN, HLA-E, IL6ST, PRP4K, TMOD3, LEPROT, BCAM, MT-CO3, RIDA, ALDH6A1, MYL12A, KLF6, ACTR3, ATP6AP2, RBM39, SRSF5, VDAC2, KIF5B, SELENOK, CRYL1, SEPTIN7, SERINC1, WSB1, PPFIBP1, APP, NDUFA1, SRP14, VAMP2, LGALS2, HLA-B, HSBP1, MT-ND4, SRRM2, TPM3, SNU13, ANXA11, HSPD1, TMEM50A, KHK, OCIAD2, RPL18, SFPQ, PPIA, RER1, LAPTM4A, SLC13A1, WFDC2, CSTB, CA2, ATP6V0B, MAL, JUND, SRSF3, CD81, SELENOS, NUCB2, CD74, SRI, BEX3, HSP90B1, RPL39, MT1H, COBLL1, BCLAF1, SRSF11, MAGED2, COX8A, NKTR, CFLAR, TSC22D1, GSTM3, CALR, APLP2, RTN4, GLYAT, NDUFA8, MT2A, FUS, S100A10, PPIG, MACF1, CCNI, TLN1, JUN, BDH2, ATRAID, C11orf58, MT-ND3, SRSF10, BNIP3, HNRNPK, TGOLN2, PNRC1, MORF4L1, ACADM, TMED9, SEC62, LPP, CYBA, RAD21, GRHPR, TMA7, HSPA1A, FXYD2, RABAC1, SF3B6, PJA2, ANKRD12, HACD3, TAGLN2, CPVL, CEBPD, PDIA6, RPL3, BTG1, HLA-C, ALDH2, MTDH, VIM, SYNE1, HIF1A, IQGAP1, NUCKS1, ATRX, DSTN, HSP90AB1, PSMA6, NME2, FKBP1A, PFN1, RPSA, RAC1, FBP1, WASF2, DAB2, RPS19, PAK2, DDX24, ARHGAP5, BPTF, ATP6V0E1, TSPO, IGFBP5, MT-ND2, RPL8, RHOB, TMEM123, SPCS1, NDUFB9, ACAA2, COX7A2, IER2, RAN, ACY1, NAP1L1, SSR2, SRRM1, GNAS, TMED10, IGFBP4, RRBP1, SCAF11, GOLGB1, PDIA3, KTN1, CFL1, JUNB, GLYATL1, DEK, SH3BGRL, ACTB, H2AZ2, HSPA5, SRSF7, MT1F, TMEM59, TMEM176A, EFHD1, PET100, NQO2, RAP1B, GNG5, IMPA2, PDZK1, PLS3, DDT, DDX17, GAPDH, BSG, PEPD, HP1BP3, CYCS, PPP1CB, ASH1L, COMT, PNISR, TERF2IP, HNRNPH1, B2M, HSD17B12, HNRNPA3, MYL12B, NME3, YWHAB, SPCS2, ACTG1, GPX3, TAF7, MSN, SEC11C, CUBN, UGT2B7, SDCBP, CD24, RPL27A, LUC7L3, GATM, MYL6, LIMA1, S100A11, PTTG1IP, TMSB10, SELENOM, GUK1, EIF5B, YWHAH, H4C3, TMEM14C, CHD9, CALM2, NPC2, C12orf57, IFI27, ATP1A1, SON, CNBP, MT1X, AKAP9, PRRC2C, MT-ATP6, CLU, HES1, WWTR1, BANF1, GINM1, AKR1A1, LRRFIP1, AKR7A3, PAPOLA, ARPC2, KDELR1, MIOX, FAU, SYNE2, GSTP1, SLC3A2, VAPA, PPIB, NAT8, KMT2E, BKGD, CDC42, HLA-A, BHMT2, DST, PNKD, KHDRBS1, IGFBP7, FTL, CLIC1, BOD1L1, BBOX1, KRTCAP2, CXCL14, GNB1, XRCC5, CMBL, MT-CO2, COX5B, DNAJA1, REEP5, RPL24, RHOA, SAT2, IDH2, IFITM2, PTMA, AK4, AGMAT, SPINT2, DHRS7, TM9SF3, SSB, ZFP36L1, DHRS4L2, LMNA, GTF2I, RPL35A, H1-10, GABARAPL2, UTRN, PKM, UBL5, NUCLEOLIN, CD59, SDC4, CYB5A, SKP1, AP2M1, KRT18, RPL30, S100A13, GSN, UBC, EID1, JAK1, UBE2B, NDUFB11, AIF1L, PGRMC1, NBDY, CXXC5, CAPNS1, RALBP1, DNPH1, SEC11A, SIVA1, NDRG1, PHYH, N4BP2L2, SH3BGRL3, CD9, RPS3, CNDP2, DDX5, ITM2B, SUB1, TUBB, CCDC47, SLC25A4, FCGRT, TRIP11, HLA-DRB1, GDF15, UQCRH, ATP6V0C, CALD1, ARHGAP29, H3-3A, HSP90AA1, MT-ATP8, RPL10, DAD1, ANXA2, TOMM20, PTGR1, SSR3, ARL6IP5, LGALS1, ACTN4, KRT10, YWHAZ, LAMP1, BHMT, HMGN2, KCNJ16, FOS, UBE2V1, RSRC2, RBP4, TSPAN3, EPCAM, SNX6, SEM1, SARAF, NFE2L2, COMMD6, NDFIP1, SH3GLB1, TACC1, ID2, RAB13, TOP1, HSPB1, SRSF9, RHEB, CIRBP, CTSD, COX7B, HLA-DRA, NDUFA13, ARPC5, LRP2, ECI2, IFITM3, TMSB4X, TUBA1B, RBP5, CKB, TCEAL4, PCM1, LGALS3, NDUFC2, RPL17, PRKAR1A, SELENOW, SET, DUSP1, AKR7A2, UBXN4, CD46, CD151, CDH16, LMAN1, ATP6V1A, RPS21, PNRC2, CBR1, ENO1, MT-ND4L, TTC3, RPS12, HERPUD1, DCXR, PPDPF, RPS15A, RPS18, ID3

Column: mmc4.xlsx-Loop_of_Henle_Distal_cluster-Dataset_S3_Markers_of_non-immune_cell_clusters_from_normal_cell_atlas_Related_to_Figure_4
Caption: mechanism similar to that of benign collecting duct cells (Figures 4B and S3A–S3D and **Dataset S3**)  Dataset S3. Markers of nonimmune cell clusters from normal cell atlas, related to Figure 4
Genes (815): ALDH6A1, GDF15, CA12, STMP1, OCIAD2, UGCG, UGT2B7, TMEM37, VAMP8, HSBP1, NAV2, DYNC2LI1, PTGR1, TCIM, AKAP9, RHOC, IER3, OBSL1, SOD3, GPBP1, BBOX1, WEE1, SERPINB6, SFT2D1, BCL7C, ETFB, COA3, BACE2, PDE1A, MT1H, SIM1, IL6ST, ETNK1, KCNJ1, RAP1B, PCP4, DNASE1, COXFA4, PRKAB1, MAP9, TIMP3, EFEMP1, ERP29, HOXB7, ARL1, AKR7A2, ENO1, SLC3A2, MBTPS1, ACSL3, ANP32E, CADM1, CHID1, SYNE1, NUDT4, CISD3, AKR1A1, TXN, EPCAM, RIDA, DAD1, NDRG2, CLDN10, IRX2, ZNF44, GCC2, AGPAT2, PKP4, APOE, CD24, POU3F3, PHYH, TMSB4X, HLA-DRA, WWTR1, CCDC186, TFCP2L1, CMTM4, ERBB4, OFD1, GPRC5C, SNU13, EIF1, MTDH, MT-ATP8, JUP, TM9SF2, LDHA, RANBP3L, CSTB, ITM2B, MACC1, PEPD, GAPDH, EMC10, MINDY2, CYC1, BSG, MUC15, MTURN, MT1G, UQCRB, MT-ND5, LRPAP1, FKBP1A, TOB1, HLA-DRB1, PNKD, VAV3, CHCHD10, ATP1B3, COX6A1, TP53I3, SUMO2, CYB5A, PLCB1, CD47, TFDP2, S100A6, RPSA, BDH2, GPX4, CPVL, CKB, FUCA1, PEBP1, TMA7, UACA, PDZK1, GLRX5, PTMS, VAMP2, HNRNPA2B1, BEX2, TMED1, FBXO2, PBXIP1, H3-3B, HIF1A, CLMN, ACSM2A, DAB2, MAL, UBL5, MPC1, RASD1, BAG5, RBBP8, SARAF, CALD1, CLIC1, CRYL1, ANXA1, CTSD, CLCNKB, GNAI1, CLINT1, PPP1CB, IVNS1ABP, SLC5A3, ASPH, GRB14, STMN1, FABP1, KRT7, SELENOW, EMC7, HCFC1R1, ANXA2, ID4, JUN, ABHD11, CXADR, XPA, BICC1, BCAP31, DDRGK1, COL4A4, CXCL14, TMEM9B, C18orf32, MT-CO3, FGL2, MIOX, SOX4, SLC16A7, PAPPA2, SELENOP, SRI, ATOX1, SPCS1, CLN5, HSPA5, CD46, SCNN1A, SDC4, CPM, RHOBTB3, ARL6IP1, RAB3IP, PLOD2, FOXC1, MT-ND2, PPP2R3A, CTSB, MT1X, PHPT1, PAX8, GSTA1, LMAN1, CD63, CCPG1, RPL41, TSC22D1, PNISR, RPS27L, OCLN, WWC2, HSPA1A, SUMF2, TCEAL3, RPL10A, GSTA2, PDHA1, FTL, LDHB, WSB1, PDIA6, PTTG1IP, PRR15L, ITM2C, GPX3, MT-ND4L, NPTN, DUSP9, BICDL1, ACAA1, NRK, SYNE2, GLYAT, ATP6V1A, CYCS, MRPS24, DDX24, PRDX5, MGST3, BKGD, ERLEC1, HLA-E, NAT8, PKM, MT-ND4, BEX3, TMEM176A, FECH, TMX4, CYSTM1, RCN1, BPTF, NPM1, RSRP1, KIF12, CLDN3, TPT1, PNN, UBE2E3, NME2, CXXC5, S100A4, LGALS3, SLC25A6, MARVELD2, PROM2, EPRS1, RIC3, HMGN1, PARD6B, ACY1, SCRN1, DYNLT2B, LGR4, SORL1, CHCHD2, FBP1, PKD2, TMEM14C, SGMS1, SPINT1, SLC4A7, COX5A, ADGRF1, CLDN16, SERINC2, STAT3, PPP1R1A, GRHPR, SELENOS, BOD1L1, NTRK2, PIGP, WLS, BHMT2, ATP1A1, GPC3, TMEM205, MAL2, LRP10, IRX1, MITF, ITPR2, OXR1, HSD11B2, COX8A, TERF2IP, ATP6V0B, RBP5, GSN, LMBRD1, TUBB2B, SERPINA5, PCK1, TMEM256, LGALS3BP, TSPAN8, TMEM238, UCHL1, PDCD6, TNFRSF11B, UBC, CALM2, NDUFB9, UXS1, RAB34, SPP1, COBLL1, PLP2, VDAC2, KCNJ16, MT-ND3, TSPAN6, SSR4, ACSL4, BHMT, CRIP1, PLGRKT, TRIP11, ITGA2, ACP3, CLDN7, GNG11, C16orf89, RPS19, GADD45B, ARHGAP24, KRT8, CLDN4, RAB11FIP1, TNFRSF12A, MT2A, HSP90AA1, UPP1, ATP6V0E1, ANK3, KRT10, RSRC2, PROM1, REST, CTSL, PTMA, MT1E, YIPF3, NDFIP1, DAAM1, SYNGR2, S100A13, APLP2, MGAT4A, CBR1, CTBS, OCIAD1, LAPTM4A, CLSTN1, ATP5MC1, LLGL2, MET, AK3, TAOK3, FAM229B, SKP1, MGLL, TMEM141, RNASET2, HNRNPA1, SUCNR1, HOXB2, CPNE3, ECHS1, LRRK2, ABLIM1, ATP5MC3, SMIM24, N4BP2L2, HLA-A, MAGEF1, TMCO1, CPT1A, CD74, ZC3H13, ATP5F1B, S100A14, TACSTD2, RPN2, AHCYL1, GCSH, SPAG7, LEPROT, EMP1, TEX264, COX5B, PKHD1, FARP1, MT1F, PCSK1N, SRSF5, SLC39A6, YWHAH, MRPL33, P3H2, GSTP1, RPL3, ACTG1, COMT, SCD5, ERBB2, LITAF, S100A11, G0S2, FAM13A, LRRFIP1, CLDN14, DCXR, HSPE1, SNRPN, FXYD2, HOXA7, SLC16A12, S100A2, FAM3B, KIAA1217, FAT1, CHPF, GPAA1, IMMP2L, SHISA3, PFKP, PLPP3, CLDN19, FAM3C, CD151, ALDH2, ARLN, CLTRN, MECOM, RABAC1, ITGB1BP1, RER1, TMEM213, PPARGC1A, CLCN5, ACADM, TUSC3, CREB3L2, CCDC47, TMBIM4, DNPH1, TSPAN1, GOLGB1, PDZK1IP1, YBX1, KDELR1, TGOLN2, RAB13, CASR, NFIB, SAT2, H1-10, SSR2, MRPS6, HOXB8, UNC50, HPRT1, CBX5, LMAN2, CD81, RPL18, REEP5, HBB, TSPAN12, ATP6AP1, PLEKHH2, KRT18, MOCS2, ATP5PO, LMO7, SORT1, ATP5F1A, HSP90AB1, HSP90B1, BCAM, TLE5, LNPEP, EFHD1, TMED10, TMEM38B, HAGH, TFAP2B, TPM1, CTSZ, NDUFS6, SLC60A1, TSPO, CGNL1, ACAT1, NDRG1, CA2, EGR1, WFDC2, PERP, PPIA, EGF, COL18A1, MXRA7, ATP6V0C, RASSF7, ANXA4, HIP1, CHP1, CMBL, ATRAID, SYTL2, ASS1, WWC1, DEFB1, BEX4, IER2, BNIP3L, PRDX6, SLC12A1, IFI30, KLHL13, SUCLG1, SLC3A1, CITED2, TMEM61, HSD17B12, TAF7, EAPP, TMEM123, ITPRID2, COX7A2, ID1, GTF2I, NDUFB5, SPPL2A, RTN3, SLC25A33, MYO9A, ELF3, HSPD1, NDUFA13, TXNDC17, CAPN2, BRI3, ADIRF, NQO1, AIFM1, RRAGD, DEGS2, MARCKS, NDUFB11, PCDH9, MMP7, EHF, VIM, PREPL, SRGAP3, ANP32B, PLPP5, KNG1, PON2, NUPR2, PRSS8, APP, TIMP1, CD59, SEC62, TMEM59, TOMM20, ADGRG1, MT-ND1, DSTN, TXNIP, CUTA, NFE2L2, HNRNPDL, TECR, CST3, GPNMB, PRDX2, EID1, FGF9, CHL1, KRAS, ANXA3, BNIP3, BAG1, CXCL12, IRF2BPL, UBXN4, KLF6, SLC35F5, DST, CAPG, HSPA2, SGPP2, MGST1, PTPN13, SGCE, PPIB, CYP1B1, SDC1, PPDPF, CNN3, PBLD, HMGB2, H1-2, SKAP1, MUC1, CALM1, TMEM72, SERPING1, NDUFC2, CCDC160, FTH1, PSAP, SINHCAF, PDE4DIP, ARSD, CLCNKA, AIF1L, LAPTM4B, GLS, HACD3, RBM47, TMED2, PDXK, LAP3, COL4A3, ZFP36L1, ARL6IP5, MLEC, H1-0, MT-CYB, IGFBP6, HOXD8, SPCS2, PTGER3, ITGB8, KTN1, NAAA, SRSF11, IGFBP7, ADI1, UMOD, HES1, PDIA3, KCTD1, MAOA, ZDHHC2, TMED3, RRBP1, CDH16, VMP1, FIBIN, IDH2, SPINT2, CLCN3, ATP6AP2, NME4, CAST, NDUFA12, CALR, SRSF7, SH3YL1, HIPK2, SEC11C, ECI2, ALDH1A1, PRDX4, NCOR1, CA4, PDLIM4, LMNA, NUCKS1, HEBP2, CTSF, CLU, VKORC1, MICOS13, CDH1, PTS, NDUFB7, DCDC2, PCLO, GLTP, MGST2, ISOC2, GOT1, ACADVL, ANXA11, SYNGR1, NDUFS3, MT-ND6, ATP1B1, KMT2A, MT-CO1, RCN2, DSP, DSG2, RPS21, CNP, NIPSNAP2, NNT, NIT2, TTC3, GALNT3, DDR1, BSCL2, HIBCH, NICOL1, TPMT, FOLR3, RAP1GAP, H3-3A, IFITM3, DEPTOR, FNBP1L, DNAJC19, MYL6, RPS2, MT-ATP6, SPAG9, SDC2, PLAU, PDGFA, CHD9, CIRBP, GOLM1, EBAG9, GNAS, LAMTOR5, PAQR5, TSPAN33, SLC25A4, PAX2, S100A10, KLF9, TMED9, COX6B1, EPB41L1, TBC1D4, DMKN, MT-CO2, PLAAT3, SCIN, CAPS, DNAJC3, CD9, MAGED2, ATP2C1, P4HTM, NFIC, RAB25, HSPA1B, TMC4, EZR, SLPI, MYDGF, UGT8, H4C3, RHOA, ESRRG, TESC, ALDOB, UQCRH, RNF181, GMDS, XRCC5, TSTD1, WNK4, FOS, IFITM2, KIF5B, GSTM3, SFRP1, GATM, LAMB1, CYS1, IGFBP2, TRIM2, CYFIP2, HIGD1A, ITM2A, ANAPC16, C12orf57
